Source: Rummagene, which extracts columns of genes from supplementary tables. Genes are given as human symbols even where the study used another organism, and not in the table's order.

Genes (19): RPS18, RPS5, RPS25, RPS26, RPS21, RPS19, RPS16, RPS24, RPS15, RPS13, PSMD1, RPS20, RPS23, RPS27, RPS17, HTR1E, RPS28, RPS29, FAU
Column: pone.0278682.s004.docx-0-Subject_No
Caption: The obtained data (see **S2 Table**)  Visual function measured with an eye mark recorder for all participants.(DOCX)  Click here for additional data file

Paper: PMC9750004
